Paper: PMC11543150
Source: Rummagene, which extracts columns of genes from supplementary tables. Genes are given as human symbols even where the study used another organism, and not in the table's order.

Column: ms9-86-6619.nxml-Table_1-Genetic_mutations
Genes (6): HEXA, ARSA, GBA1, GLA, GAA, GALC
